Paper: PMC3424561
Gene lists read by software from the paper's tables and supplementary files (Rummagene). Names were converted to human gene symbols, whatever the organism studied; row order is not kept.

Column: supp_gks409_nar-00621-x-2012-File009.xls-ChIP-seq_SFN-Symbol
Caption: Supplementary Data
Genes (687): AAK1, ABCB6, ABCB9, ABCC12, ABCC5, ABHD17C, ABHD2, ABHD4, ABLIM1, ACAP3, ACO1, ACTN4, ACTR10, ADAM17, ADAM22, ADAMTS12, ADAMTS6, ADAT2, ADGRB3, ADO, ADRM1, AGO1, AIFM2, AIMP2, AKAP11, AKAP6, AKIRIN2, AKR1D1, ALDH3A1, ALDOA, ALPI, ALPK2, ALS2, ALX1, AMBP, AMN1, AMOT, ANKLE2, ANKRD11, ANKRD30BL, ANKRD46, ANO10, ANO4, ANP32A, APOBEC3H, APOO, APPBP2, ARHGAP25, ARID1B, ARID3A, ARK2C, ARRDC3, ASB2, ASB8, ASIC2, ASTN2, ATL3, ATP2C1, ATXN1, ATXN3L, AURKB, AZIN1, B3GNT5, B4GALNT1, BACH2, BBC3, BCL2L11, BEND6, BICD1, BICDL1, BID, BIN2, BLK, BLMH, BLOC1S4, BLTP3B, BMP10, BMP4, BRD2, C10orf105, C19orf12, CABIN1, CADM1, CAMK2D, CAND1, CAPNS1, CARF, CASC3, CBLB, CBX4, CBX6, CCDC54, CCDC66, CCDC69, CCDC90B, CCDC91, CCT8L2, CD226, CD27, CD274, CD83, CDCP1, CDH5, CDH6, CDK17, CDK6, CDKN1A, CDV3, CDYL, CEBPA, CELF2, CEP120, CEP135, CEP85, CHAF1B, CHST11, CHST15, CLDN3, CLDND2, CLIP4, CLTC, CMBL, CMPK1, COA1, COA6, COL24A1, COL25A1, COL4A1, COL8A1, COLEC12, COMMD9, COPS7A, CORO2B, CPEB2, CPEB3, CPNE4, CREBZF, CRIM1, CSF3, CTIF, CTSC, CWC25, CWC27, CWH43, CX3CR1, CYRIB, DAD1, DCN, DCUN1D2, DCUN1D4, DEFB113, DENND4A, DENND4C, DENND5A, DESI2, DGCR6L, DGKZ, DHX57, DIP2A, DIPK2A, DLGAP1, DLGAP5, DNAJA2, DNAJB6, DNASE1L3, DNMT3L, DNPH1, DRC8, DST, DTHD1, DTNB, DUSP1, DUSP2, DUSP22, DUSP5, DYRK1A, E2F2, EEFSEC, EFCC1, EFR3A, EHBP1, EHMT1, EIF4G3, ELN, ELOVL1, EMP2, ENPP6, ENTHD1, EPB41, ERC2, ETV6, EXD3, EXOC2, EXOC7, EXPH5, EXT2, FAAP100, FAM120A, FAM219A, FAM53B, FAM76B, FASTKD2, FBXL17, FBXO43, FECH, FEM1B, FERMT3, FGD2, FGF11, FLNB, FNBP1, FNDC3B, FOXK1, FRMD5, FRRS1, FSD1L, FTH1, FTL, G3BP1, GABARAPL1, GABBR2, GALNT2, GAPDH, GATD3, GBA1, GCLC, GCLM, GCNT2, GCNT3, GDF15, GHITM, GJA3, GMDS, GORASP2, GPI, GPNMB, GPR150, GPR161, GRHPR, GRIK4, GRM1, GRM8, GRN, GRPR, GSR, GSTA4, GSTM5, GSTP1, GTF2A1, GTF2E2, GTF2H1, GYPC, H1-2, H2AC17, H4C8, HAPSTR1, HBB, HBE1, HEPH, HERC1, HEXA, HGD, HIBADH, HIF1A, HMHB1, HMOX1, HPD, HTATIP2, HTRA3, IDE, IDS, IER5, IER5L, IFRD1, IFT27, IFT74, IGF2R, IGFBP3, IGLL5, IL12A, IL15RA, IL1R2, ILDR1, ILDR2, ILRUN, INPP4B, INSIG1, IPCEF1, IPO7, IRAG2, IRAK1, IRF1, IRF2, IRF2BPL, IRX2, ISX, ITGB8, ITPR2, ITPRIP, ITSN2, KAT5, KAT6B, KATNIP, KCMF1, KCNJ15, KCNN1, KCNN3, KCTD11, KCTD20, KEAP1, KHDRBS3, KIAA1217, KIF3C, KIFC3, KITLG, KL, KLHL31, KRABD4, LAMTOR2, LAPTM5, LBR, LGALS3, LHFPL2, LHX1, LHX2, LMO1, LPIN1, LRFN3, LRP12, LRP8, LRRC27, LRRC8D, LRRK1, LRRN2, LTO1, LY9, MACIR, MAFG, MAL, MAML2, MAPK6, MAPKAP1, MAPRE3, MAPT, MAST2, MBP, MCFD2, MCM9, ME1, MED29, MEGF11, MESD, METTL9, MFSD11, MGLL, MICU1, MID1IP1, MIER1, MKLN1, MLN, MMP7, MOV10L1, MPDZ, MPEG1, MPPE1, MRTFA, MSL3, MT2A, MTF2, MTFP1, MTMR14, MVP, MYC, MYO18B, MYO1E, NBEAL2, NCAPD2, NCOA7, NCOR2, NDUFV2, NECTIN1, NEK1, NENF, NES, NEUROD4, NFATC1, NFE2L1, NFE2L2, NHSL3, NIN, NINJ2, NKAIN1, NKAIN2, NLN, NMNAT2, NOL3, NOPCHAP1, NPLOC4, NQO1, NQO2, NR1D1, NR1I2, NR2C2, NR2F2, NR3C1, NRG3, NSG1, NUMBL, NUP153, ODF1, ONECUT3, OR2AT4, OR9A4, OSBPL3, OSGIN1, P2RY10, PALM2AKAP2, PAPSS1, PARN, PC, PCNT, PDCD1LG2, PDCD6IP, PDE8A, PEX5L, PFKP, PFN1, PGD, PGRMC2, PHACTR4, PHC3, PIEZO1, PIK3R1, PIP5K1C, PIR, PKIG, PLA2G2D, PLA2G4A, PLA2G6, PLAAT2, PLCD1, PLEK, PLEKHF1, PLEKHF2, PLK3, PMAIP1, PMF1, PMS1, PNRC1, POGK, POLI, POLM, POMP, POR, POU3F1, PPARGC1B, PPIF, PPP1R15B, PPP1R37, PPP4R1, PRC1, PRDM1, PRDX1, PRELID3A, PRKACB, PRKCB, PRPSAP2, PSMA3, PSMA4, PSMD11, PSMD4, PSMD6, PTGES3, PTGS1, RAB10, RAB31, RAB33A, RAB35, RABGGTB, RAD51B, RAPGEF1, RASAL3, RASSF6, RBM14-RBM4, RBM27, RBM38, RBM47, RBMS3, RC3H1, RCAN1, RCC2, RD3, RESF1, RETREG1, REX1BD, RFFL, RGS3, RHOA, RNF11, RNF139, RNF213, RNF220, ROCK1, RPLP1, RPRM, RPS27A, RPS3A, RPS6KA2, RREB1, RSPH6A, RTTN, RUNX1, RXRA, S1PR1, S1PR2, SAR1B, SCARA5, SCRN2, SCUBE3, SDCCAG8, SEC61B, SEMA6A, SEMA7A, SEPHS1, SETBP1, SETD7, SETX, SFMBT2, SFXN5, SGMS1, SH2D6, SH3BP5, SHROOM3, SIAH2, SIK3, SIPA1, SKOR1, SLAMF7, SLC12A8, SLC14A2, SLC16A6, SLC25A25, SLC25A35, SLC26A8, SLC2A1, SLC35F3, SLC35G1, SLC35H1, SLC3A2, SLC44A3, SLC48A1, SLC6A6, SLC7A11, SLC7A5, SLCO5A1, SLX4IP, SMARCA4, SMCO1, SMG6, SNUPN, SNX18, SOD1, SORBS2, SOX6, SPAG6, SPARC, SPATS2, SPEN, SPHK2, SPINK2, SPRY3, SPSB1, SQSTM1, SRC, SRRM1, SRXN1, SSH1, SSPN, ST3GAL2, ST6GALNAC1, ST8SIA2, STARD13, STAT1, STK10, STK3, STON2, STRBP, STXBP4, STXBP5L, SUB1, SURF4, SUSD1, SUSD6, SYNJ2, SYT1, SZT2, TACC1, TADA1, TALDO1, TANK, TBC1D12, TBC1D22A, TBL1X, TBXAS1, TCEANC, TEC, TES, TESPA1, TFE3, TGIF1, THBS1, TINAG, TKT, TLE3, TLE4, TLK1, TLNRD1, TM4SF20, TMC1, TMCC1, TMEFF2, TMEM119, TMEM121, TMEM132D, TMEM217, TMEM245, TMSB15B, TMSB4X, TMTC3, TNFAIP2, TNFAIP3, TNFRSF1A, TNFRSF8, TNFSF14, TNIP1, TNIP2, TRAFD1, TRIM56, TRIM9, TRPV3, TSC22D1, TSPAN17, TTYH1, TUBA1C, TXN, TXNDC11, TXNRD1, UBC, UBE2D2, UBE2E2, UBE3D, UBXN6, UCN3, ULBP2, UNKL, USP38, VCF1, VCP, VEZF1, VPREB1, VRK2, WDR75, WDR81, WIPI2, WNT7B, XCL2, XPOT, YWHAG, YWHAZ, ZBTB38, ZBTB46, ZDHHC19, ZFAND5, ZFAT, ZGPAT, ZMYND8, ZNF143, ZNF148, ZNF3, ZNF365, ZNF438, ZNF469, ZNF516, ZNF621, ZNF746, ZNG1B, ZNRF2

Column: supp_gks409_nar-00621-x-2012-File009.xls-ChIP-seq_Veh-Symbol
Caption: Supplementary Data
Genes (94): ABCA2, ABT1, ADAMTS12, ADARB1, ADGRD2, ADO, AIFM2, AKAP8, ALKBH2, ANKRD30BL, ANO4, ANXA6, ASIC2, ATP5F1E, AZIN1, BMP10, CARF, CBX8, CFAP74, CLIP4, CLYBL, CMIP, CPEB2, CWH43, CXXC4, DISP2, DPF3, DYNC1LI1, EHMT1, EPPK1, F13A1, FABP2, FADD, FBXO28, FCMR, FTH1, GABBR2, GCLC, GCNT3, GLCCI1, GPI, HAUS3, HBE1, HDAC5, HMOX1, HTATIP2, IL4I1, KIFC3, LMNB2, LRP12, ME1, MKLN1, MMEL1, MUC4, NELL2, NQO1, NRCAM, NRDE2, PID1, PIEZO1, PILRB, PIR, PKIA, PMFBP1, PRDX1, PROK2, PSAP, PTEN, PVRIG, RAB2B, RAD51B, RAMP3, RAP2A, RAPGEF1, RFFL, RNH1, RXRA, SEC61B, SH3BP5, SLC7A11, SLX4IP, SPRY3, SQSTM1, SRSF5, STH, TAF15, TKT, TMEM140, TNFSF14, TRAPPC9, TXN, TXNRD1, YKT6, ZAP70

Column: supp_gks409_nar-00621-x-2012-File009.xls-Expression-Symbol
Caption: Supplementary Data
Genes (1294): AAMP, AARS1, ABCA6, ABCB6, ABCG1, ABHD4, ABLIM1, ABTB1, ACAT2, ACP5, ACSL3, ACSS2, ACTMAP, ACY3, ADAM15, ADAM22, ADAT3, ADCK1, ADCY7, ADD3, ADIRF, AEN, AGA, AGO3, AGPAT5, AHCYL2, AHNAK, AIFM2, AK3, AKAP8L, AKIRIN2, AKR1A1, AKT1S1, ALDH2, ALDOC, ALG3, ALG5, ALKBH2, ALOX5, AMBP, AMD1, ANAPC15, ANGEL1, ANKRA2, ANKRD10, ANKRD33, ANKRD46, ANLN, ANTKMT, ANTXR2, ANXA2, APBA3, APH1B, APOBEC3C, APOL3, APOM, APPL2, AQP9, ARHGAP11A, ARHGAP19, ARHGAP30, ARHGAP33, ARHGEF39, ARHGEF6, ARID3A, ARPC2, ARSD, ASF1B, ASNS, ASPM, ATAD2, ATF3, ATG14, ATG2A, ATG4D, ATG9A, ATN1, ATOSA, ATP13A1, ATP1A1, ATP6AP1, ATP6V0A1, ATP6V0A2, ATP6V0B, ATP6V1C1, AURKA, AURKB, B3GALT6, B4GALT3, BANF1, BATF, BATF3, BAX, BBS1, BCAP31, BCAT1, BCDIN3D, BCL2L12, BCL2L13, BCOR, BEND6, BFSP2, BLM, BLOC1S2, BMP2K, BORA, BRCA1, BRPF3, BSCL2, BSDC1, BST2, BTG2, BTN3A2, BTN3A3, BUB1, BUB1B, C1orf122, C1orf162, C1orf216, C21orf91, C4orf33, C8orf82, CA11, CAB39L, CALCOCO1, CALM3, CAMK2D, CAMKMT, CAMP, CAPG, CAPS, CASC3, CASP1, CAT, CBLB, CBR4, CBX6, CBY1, CCDC18, CCDC28A, CCDC74A, CCDC74B, CCDC88B, CCDC92, CCDC97, CCL22, CCL25, CCL3, CCL3L1, CCL4L2, CCNA2, CCNB1, CCNB2, CCNF, CCR10, CCR6, CCR7, CCS, CCT6A, CD151, CD27, CD38, CD47, CD48, CD55, CD59, CD69, CD74, CDC20, CDC25C, CDC37L1, CDC7, CDCA2, CDCA3, CDCA4, CDCA5, CDCA7, CDCA7L, CDCA8, CDIPT, CDK2, CDKN1A, CDKN2D, CDKN3, CDS2, CELF2, CELF6, CENATAC, CENPA, CENPE, CENPF, CENPH, CENPI, CENPK, CENPM, CENPN, CENPO, CENPP, CENPW, CEP152, CEP55, CEPT1, CERS2, CERT1, CETP, CFAP263, CFLAR, CGN, CHAF1B, CHCHD6, CHI3L2, CHIC2, CHKA, CHPF, CHPF2, CHTOP, CIAPIN1, CILK1, CIP2A, CIT, CKAP2L, CKB, CKS2, CLBA1, CLCC1, CLCF1, CLCN3, CLCN7, CLDN15, CLDND2, CLIP4, CLN3, CLPTM1, CMBL, CMPK1, CNOT1, CNST, COCH, COL24A1, COL5A1, COL7A1, COLEC12, COMMD10, COMMD9, COMT, COQ2, COQ3, COQ8A, CORO1A, COTL1, CPEB3, CRACR2B, CRAT, CREBRF, CRIPT, CSNK1G1, CSNK2A1, CSRNP2, CSTF3, CTH, CTNNA2, CTNNAL1, CTNS, CTSA, CTSC, CTSD, CTSO, CTSS, CTSZ, CTTN, CTXN1, CUEDC1, CXCR4, CYB5R1, CYCS, CYSLTR1, DACT1, DARS2, DCK, DCUN1D3, DDIT4, DDX31, DDX46, DEDD2, DEK, DENND1A, DENND6B, DEPDC1, DEPDC1B, DEPP1, DGCR2, DGKE, DGKQ, DHCR24, DHCR7, DHRS9, DHX58, DIAPH3, DLGAP5, DMAC2L, DMC1, DMWD, DNAI3, DNAJB1, DNAJB2, DNAJB4, DNAJB9, DNAJC3, DNAJC5, DNAL4, DNMT1, DOLK, DONSON, DPAGT1, DPH2, DPM3, DPP7, DPYSL2, DRAM1, DSCC1, DTD1, DTL, DTWD2, DUSP22, DUSP3, DUSP5, DUT, DVL3, DYNC2I2, E2F6, E2F7, E2F8, EAPP, EBP, ECE2, ECHDC3, ECT2, EDA2R, EDN1, EEF1AKMT3, EEF1B2, EEIG2, EID3, EIF2S2, ELL, ELMOD2, ELOVL6, ELP6, EMC1, EMID1, ENDOG, ENO3, ENTPD1, EPB41L2, EPHX1, EPM2AIP1, ERCC6L, ERGIC3, ERP27, ESPL1, ESRRA, ETV4, EVI5L, EXD2, EXO1, EXOC7, EXT2, EXTL3, EYA3, EZH2, F2R, F8A1, FAAP20, FADS1, FADS2, FADS3, FAH, FAM13B, FAM167A, FAM174A, FAM219B, FAM234A, FAM3A, FAM89B, FAM91A1, FAS, FASN, FBXL20, FBXO22, FBXO30, FBXO31, FBXO32, FBXO4, FBXO5, FCRL5, FCRLB, FDFT1, FDPS, FDX2, FDXR, FECH, FEM1A, FEN1, FGGY, FHIP1B, FHIP2B, FIRRM, FKBP4, FLCN, FOS, FOSL1, FOXM1, FRAT2, FSCN1, FSTL3, FTH1, FUBP1, FUCA1, FUOM, FURIN, G6PC3, G6PD, GABARAPL1, GADD45A, GATM, GBA1, GBP1, GBP2, GCLC, GCLM, GCNT3, GDF15, GFOD1, GID4, GIMAP4, GINS2, GINS4, GLI4, GLMP, GLS, GLT8D2, GLYCTK, GMNN, GMPPB, GNA15, GNG2, GNPDA1, GOSR2, GPER1, GPN2, GPNMB, GPR137, GPR84, GRINA, GRN, GSR, GTF2H1, GTSE1, GYPE, H1-2, H2AC17, H2AC18, H2AC20, H2AC6, H2AC8, H2AJ, H2AZ1, H2AZ2, H2BC11, H2BC12, H2BC21, H2BC5, H2BC9, H3C10, H3C3, H3C7, H3C8, H4C12, H4C8, HASPIN, HBP1, HECTD3, HELLS, HERC6, HERPUD1, HIF1AN, HILPDA, HINFP, HJURP, HLA-DOB, HLA-DPA1, HLA-DPB1, HLA-DRB3, HLA-DRB4, HLA-F, HLTF, HMCES, HMGB2, HMGCR, HMGCS1, HMGN2, HMGN5, HMHB1, HMMR, HMOX1, HNRNPA1, HNRNPA3, HNRNPAB, HNRNPDL, HNRNPH3, HPS3, HSP90AA1, HSPA1A, HSPA1B, HSPH1, HTATIP2, HUS1B, HYAL3, HYOU1, ICA1, ICAM1, ID3, IDH1, IDH2, IDI1, IDS, IDUA, IER3, IER5, IFNAR1, IFT43, IGF2R, IKZF5, IL12A, IL17D, IL17RB, IL19, IL1B, IL27RA, INAVA, INKA1, INO80B, INSIG1, IPPK, IQCK, IQGAP3, IRAG2, IRF4, ISCA1, ISCU, ITGB1BP2, IVD, IVNS1ABP, IZUMO4, JAK2, JAML, JMJD4, JMY, KANK2, KANSL1, KATNIP, KCNMB1, KCNN3, KCTD13, KCTD17, KEAP1, KHDC1, KHNYN, KIAA0930, KIF11, KIF14, KIF15, KIF20A, KIF20B, KIF23, KIF2C, KIF4A, KIFC1, KIFC2, KLC1, KLHL21, KLHL42, KLK1, KNL1, KNSTRN, KNTC1, KPNA2, KRCC1, KRT17, KRT75, KRTCAP2, KYAT1, KYNU, LAMA5, LAMP1, LAMP2, LAMP3, LCK, LDLR, LDLRAD4, LGMN, LIG1, LIMA1, LMAN2L, LMNB1, LMO2, LNPEP, LOC728392, LRPAP1, LRR1, LRRC14, LRRC20, LRRC56, LSS, LTA, LTB, LTBR, LYL1, LYPD6B, LZIC, LZTR1, MACO1, MACROD1, MACROH2A1, MAD2L1, MAFG, MAN1A2, MAN1B1, MANEAL, MAP2K6, MAP3K11, MAPK1, MAPK8IP3, MARCHF6, MASTL, MBD6, MCM10, MCM4, MCM7, MCOLN1, ME1, MEGF8, MELK, MFN1, MFNG, MFSD1, MFSD8, MGAT4B, MGST3, MIB2, MID1IP1, MIGA2, MIS18A, MIS18BP1, MKI67, MLH1, MLKL, MND1, MNDA, MOGS, MORC2, MORN2, MRPL1, MRPL27, MRPL41, MRPL48, MRPL54, MRPS21, MRPS28, MRPS33, MS4A7, MSC, MSH5, MSMO1, MST1, MT1A, MT1F, MT1X, MT2A, MTAP, MTF1, MTFR2, MTHFD1, MTHFD2L, MTMR10, MTMR3, MUL1, MVD, MVK, MXD3, MXD4, MYB, MYC, MYLIP, MYO1G, MYOM1, MZF1, N4BP2L1, N4BP2L2, NAA38, NADSYN1, NAGPA, NAPB, NAPRT, NASP, NAT9, NCAPD2, NCAPG, NCDN, NCF4, NCKIPSD, NCR3, NCSTN, NDC80, NDRG3, NDUFAF3, NEIL3, NEK2, NEK8, NEU1, NEURL2, NEXN, NGRN, NIBAN1, NIBAN3, NINJ1, NINJ2, NIPAL3, NME3, NOB1, NOMO1, NOTCH1, NPEPL1, NQO1, NQO2, NR1H2, NR3C1, NRBP2, NREP, NRG4, NRGN, NSD2, NSDHL, NSMF, NT5DC1, NUDT1, NUDT14, NUDT8, NUDT9, NUF2, NUP88, NUSAP1, NXF1, OAF, ODF2L, ORC1, OSGIN1, OSTM1, OVGP1, OXER1, P2RY10, P4HA2, P4HTM, PAAF1, PAFAH1B3, PAM, PANX2, PAOX, PAQR4, PARP15, PARPBP, PARVG, PBK, PCBD1, PCBD2, PCED1B, PCLAF, PCYOX1, PCYT2, PDCD1, PDCD10, PDCD11, PDCD4, PDLIM7, PDPR, PEMT, PEPD, PEX1, PEX2, PFKFB4, PGAM1, PGGHG, PHACTR1, PHC3, PHF1, PHF19, PHF23, PHGDH, PHLDA3, PHOSPHO2, PIGH, PIGK, PIGM, PIGN, PIGT, PILRB, PIM1, PIM2, PIMREG, PINK1, PIP4K2C, PIP5K1C, PIR, PISD, PKIA, PKM, PKMYT1, PLA2G4A, PLAAT2, PLAU, PLCXD1, PLEKHA1, PLK1, PLK3, PLK4, PLOD1, PLPP6, PMAIP1, PML, PNPLA2, POFUT2, POGLUT1, POLE2, POLQ, POLR1C, POMGNT1, PPA2, PPCS, PPIA, PPIE, PPM1D, PPM1F, PPP1R10, PPP1R15A, PPP2R1B, PPP2R5C, PPP3CB, PPT1, PRC1, PRDM1, PRICKLE1, PRKCB, PRNP, PRR11, PRR5, PRTFDC1, PRUNE1, PSAP, PSAT1, PSEN2, PSENEN, PSIP1, PSMB8, PSMB9, PSRC1, PTDSS2, PTGER4, PTOV1, PTP4A3, PTPRC, PTRHD1, PTTG1, PURB, PUS7L, PXMP2, PYCARD, PYROXD2, QTMAN, RAB31, RAB33A, RAB40B, RACGAP1, RAD51, RAD51AP1, RAD54B, RANBP1, RB1CC1, RBKS, RBM12, RBM3, RDH10, REC8, RECQL5, RELL2, RENBP, RETREG2, RFC2, RFC3, RFFL, RFNG, RFXAP, RGCC, RGS20, RHBDD3, RINL, RIPOR2, RNASE6, RNASEK, RNF10, RNF103, RNF121, RNF123, RNF14, RNF149, RNF19B, RNF207, RPAP2, RPL14, RPL39L, RPL41, RPP21, RPP25L, RPP40, RPS15, RPS19BP1, RPS21, RPS27L, RPS7, RRAD, RRM1, RRM2, RRM2B, RRP12, RTCB, RTN4IP1, RUNX3, RWDD1, RXRA, RXRB, RYK, S100A4, SAAL1, SACK1H, SAP18, SAPCD2, SARM1, SARS2, SCAMP1, SCAP, SCARB2, SCCPDH, SCD, SCML1, SCRIB, SDCBP2, SDF2, SDF4, SDSL, SEC62, SELENON, SELL, SEPSECS, SERINC1, SERINC2, SERINC3, SERPINH1, SERPINI1, SERTAD1, SESN1, SETD1A, SETD6, SFXN1, SGK1, SGO1, SGO2, SGSH, SGSM2, SH2D2A, SH2D3C, SH3TC1, SH3YL1, SHC1, SHFL, SHMT1, SIDT2, SIX5, SKA1, SKA3, SKP2, SLAMF7, SLBP, SLC10A3, SLC12A8, SLC16A6, SLC16A9, SLC20A1, SLC22A5, SLC25A1, SLC25A13, SLC25A22, SLC25A26, SLC26A11, SLC2A3, SLC30A6, SLC35A2, SLC35D2, SLC35E1, SLC35H1, SLC38A10, SLC38A6, SLC38A7, SLC39A11, SLC3A2, SLC49A4, SLC4A2, SLC52A2, SLC6A4, SLC71A2, SLC7A6, SLC7A7, SLC9B2, SLCO2B1, SLCO4C1, SMC4, SMCO4, SMG5, SMIM11, SMIM14, SMIM3, SMPD1, SMYD2, SNRNP25, SNRPD1, SNU13, SNX22, SNX5, SOX4, SP140, SPAG5, SPATA13, SPATA18, SPATA2L, SPATS2, SPC25, SPDL1, SPIB, SPNS1, SPOCK2, SPR, SPRY1, SPRYD4, SPSB2, SQLE, SQSTM1, SREBF1, SRI, SRSF8, SRXN1, SS18, ST8SIA4, STAG3, STAT1, STIL, STK33, STK36, STMN1, STRADB, STX7, SUMF1, SUMO3, SUPT6H, SUSD6, SUV39H1, SVBP, SYF2, SYK, SYNCRIP, SYS1, TACC3, TAF15, TAF5, TALDO1, TAX1BP1, TAX1BP3, TBCB, TBL2, TBL3, TBXAS1, TCF19, TCFL5, TCP10L, TCTA, TDP1, TEDC1, TERF1, TESK1, TEX264, TFE3, TFRC, TGFBRAP1, TGIF1, TGM2, THOC6, TIGD5, TIMELESS, TIMM22, TINAG, TK1, TLCD1, TLCD5, TLR1, TM9SF1, TM9SF4, TMBIM1, TMEM101, TMEM115, TMEM129, TMEM147, TMEM154, TMEM179B, TMEM200A, TMEM216, TMEM259, TMEM38B, TMEM43, TMEM67, TMEM97, TMOD1, TMPO, TMUB2, TMX2, TNFRSF10A, TNFRSF10B, TNFRSF11B, TNFRSF1A, TNFRSF9, TNFSF12, TNFSF9, TOLLIP, TOP2A, TOP6BL, TP53I13, TP53INP1, TP53INP2, TPGS2, TPM3, TPRG1, TPRG1L, TPX2, TRA2A, TRAF4, TRAK2, TRAM2, TRAPPC6B, TRIAP1, TRIM41, TRIM52, TRIM6, TRIM69, TRIP11, TRIP13, TRIP6, TRMT1, TROAP, TSC1, TSC22D3, TSEN15, TSPAN10, TSPAN17, TSPAN3, TSPAN33, TSPOAP1, TTC14, TTK, TUBA1A, TUBB, TUBB2A, TUBB2B, TUBB4B, TUT1, TXN, TXNRD1, TYW3, UBALD1, UBE2C, UBE2T, UBE2Z, UBE3B, UBFD1, UBIAD1, UBXN6, UCHL1, UCK1, UFC1, UFSP1, UGDH, UHRF1, ULK1, UNKL, UPB1, UPF3B, UQCC1, URGCP, USP1, USP48, VAT1, VCL, VMA12, VPREB3, VPS25, VPS39, VPS8, VWCE, WASHC3, WDR4, WDR45, WDR48, WDR73, WDR81, WDR97, WEE1, WIPI1, WSB1, WWOX, XPC, XPR1, YIPF3, YPEL3, YPEL5, YWHAB, YWHAH, ZBED2, ZBTB17, ZBTB48, ZC3H8, ZCCHC14, ZDHHC14, ZFHX2, ZFP3, ZFP64, ZFPM1, ZFYVE1, ZFYVE26, ZMAT3, ZMIZ2, ZMPSTE24, ZMYND11, ZNF142, ZNF177, ZNF181, ZNF213, ZNF239, ZNF25, ZNF268, ZNF280D, ZNF296, ZNF319, ZNF32, ZNF324, ZNF324B, ZNF329, ZNF337, ZNF34, ZNF343, ZNF358, ZNF416, ZNF419, ZNF425, ZNF500, ZNF519, ZNF585A, ZNF585B, ZNF606, ZNF7, ZNF707, ZNF721, ZNF746, ZNF777, ZNF789, ZNF79, ZNF839, ZNF84, ZNF93, ZNFX1, ZNHIT2, ZSCAN21, ZSCAN26, ZSCAN32, ZSCAN9, ZSWIM8, ZWILCH, ZWINT, ZXDB, ZZZ3
